Paper: PMC8571958
Gene lists read by software from the paper's tables and supplementary files (Rummagene). Names were converted to human gene symbols, whatever the organism studied; row order is not kept.

Column: peerj-09-12454-s006.xlsx-BCA-vs-GUA_total_DEG-Gene
Caption: a total of 464 DETs between thin- and fat-tailed samples were identified (Fig. 7A, **Table S5**)  Identified differentially expressed transcripts (DETs)  Click here for additional data file
Genes (300): GIGYF2 KCTD20 GPBP1 RANBP17 CSNK1A1 ILF3 SCAF1 DCAF8 ATAT1 PSAP ELN MCCC2 UTP20 RBM47 SYNCRIP SERPING1 MITF TXNRD1 RHBDD3 VGLL3 PPL COL4A1 HNRNPK PLIN1 CLPTM1 LRP10 FURIN VEGFA NPRL3 IP6K2 ADAMTS10 KIF1B NDUFV1 LSM3 ZNF207 ECH1 TSPAN18 PLK1 NET1 RPS15 LUM PCBP2 ASPH FYRD1 SERPINF1 POFUT2 DNM2 HEATR1 CPXM1 MET SYMPK LTF VEZT KIFC3 RBM5 STK4 TOR1AIP1 DCTN2 TRARG1 MTIF3 RELCH GGA1 COL5A2 NCKAP5L TNKS2 CYP4F22 OBSL1 OXCT1 SESN3 ACSS2 ARHGAP17 PHYHD1 GSTM5 SSH2 TAC1 LRPAP1 MIMS2 LRRK2 AIFM1 CYCS PIGO ANO10 USF2 RABL6 GHR SGK2 ATF4 FLII CTNNBIP1 SCARA3 TFPI2 CLU PACS2 ACACB BNIP3 PGD CLSTN1 SEPTIN9 SPTAN1 FXR1 USP19 FN1 DDX1 ADIPOR1 GPC1 FCGRT AXL CCT7 UBTF HP1BP3 PCMTD2 ZC3H8 TPBGL COL6A1 FRMD4A CREBBP LRPPRC COL3A1 STK10 ECD RASA3 EIF4B MYL3 ACAD8 NHSL3 GPANK1 PLXNA2 CEP350 LAMC1 DGAT2 PDE4DIP SDC1 CHRDL1 OGDH LEP ZFAND2B PNPLA3 TBC1D20 DNAH1 SRRM1 FKBP15 PIK3C2A SCAF8 SCARA5 EEFSEC HEATR5B TPRA1 THRSP GSS ABR DST SET THOC5 RAF1 SESTD1 KIAA1217 EIF2A TARDBP RGL2 GNB1 NOP2 GREB1 TTPA SMARCAL1 ARHGAP22 AKAP1 FASN SEPTIN7 RPP38 VIRMA SCD NSMF COL5A3 ZFYVE1 FBXO8 USP30 APMAP DUSP1 WHRN WFS1 OS9 SPIN1 TTC3 EDIL3 CTBP1 CHTF8 BIRC6 MYO10 EIF4A2 MT-CYB NAA15 ST3GAL4 COL6A2 CCDC197 WDR91 TCF12 TAGLN2 WDR37 MYH9 COL1A2 COL1A1 DOCK7 B4GALT4 CSMD2 LIPE DDX5 PRPF6 CPSF1 NADK DPH7 PBXIP1 FERMT3 AMOTL1 DCAF12 CEBPA PPP1R13B RELA SUGP2 BRPF1 INPP5K DDX3X RAB5A UBAP2L ACSM1 ACLY CHD3 IGSF3 ENPP2 NAB2 CALU MEPCE COQ8A CTSB ADCY4 FRZB NUMA1 NMD3 MAPK1 WIPI2 HDAC2 TCN1 EMILIN1 MGRN1 TMEM132E ADD1 ZBTB2 KDM4B DCAF5 INTS11 COL18A1 WAPL VCP APLP2 ERBB2 CDH5 MED23 ITM2C UBAP2 DHX16 RABEP2 CRTC2 TPRG1L ACAT1 PIK3R1 EIF3I SPOCK1 SLC43A3 LGALS3 SVIL PYGM TUFT1 EEF1B2 RETREG1 ANGPTL1 RALGAPA1 APRT AK2 RNF123 FAP DDR1 SLC4A2 MICU1 UTP14A BAG6 AIP HERC4 TJP1 TMEM214 FLRT3 PDE1A ABCA9 PPARG SPARC IK MAST2 CMC1 PBLD ACACA PARP8 VCAN
